Paper: PMC5566650
Gene lists read by software from the paper's tables and supplementary files (Rummagene). Names were converted to human gene symbols, whatever the organism studied; row order is not kept.

Column: JCSM-8-660-s001.xlsx-all_genes_screened-Orthologues
Caption: sequence verified, RNAi constructs were available for 183 putative phosphatase‐encoding genes (see Supporting Information **Data S1**)  Dataset 1. Full list of phosphatases screened  Click here for additional data file
Genes (54): CDC25A CDC25C CLIP1 CNOT6L DUSP11 DUSP12 DUSP14 DUSP6 HAP1 IMPA1 INPP4A INPP5A INPP5B MTMR3 PDE12 PHLPP2 PLPP1 PPM1H PPP1CA PPP1CB PPP1CC PPP1R12A PPP1R16A PPP1R3E PPP2CB PPP2R1A PPP2R2A PPP2R3B PPP2R3C PPP4R1 PPP4R2 PPP6C PTEN PTPMT1 PTPN1 PTPN12 PTPN2 PTPN23 PTPN3 PTPN5 PTPN7 PTPN9 PTPRA PTPRB PTPRC PTPRD PTPRE PTPRG PTPRK PTPRS PTPRZ1 RNGTT SYNJ1 UPP2
